Paper: PMC9983169
Source: Rummagene, which extracts columns of genes from supplementary tables. Genes are given as human symbols even where the study used another organism, and not in the table's order.

Column: 40168_2023_1490_MOESM2_ESM.xlsx-sheet_1-Name
Caption: Therefore, we next calculated the differentially expressed genes (DEGs, |log**2**)  Additional file 2: Sheet 1: Significantly upregulated DEGs in the small intestine at E15 in the eCCAB group compared with the eCON group. Sheet 2: Significantly upregulated DEGs in the small intestine at E21 in the eCCAB group compared with the eCON group. Sheet 3: Significantly enriched GO terms in the BP category for the upregulated DEGs in the small intestine at E15 in the eCCAB group compared with the eCON group. Sheet 4: Significantly enriched GO terms in the BP category for the upregulated DEGs in the small intestine at E21 in the eCCAB group compared with the eCON group
Genes (28): HOXD12, KRT5, PAPLN, FAT2, CHST7, CRNN, SLC26A7, ZNF750, GDF5, MOB3B, CAMK2N1, MSX2, HOXA11, WTIP, SP6, SERPINB5, CD109, GPNMB, LMX1B, HBE1, HOXD10, TFAP2E, MCTP1, KRT6A, KRTAP10-4, SLN, HOXD11, PROM2

Column: 40168_2023_1490_MOESM2_ESM.xlsx-sheet_2-Name
Genes (18): CAPN6, FGF18, GHRH, GHRHR, LECT2, FAM187A, COCH, C6orf58, PTAR1, SYCN, CLCA1, PET117, PHEX, S100A12, RAG2, MAL, DEFB4A, CORIN
